Paper: PMC8482330
Gene lists read by software from the paper's tables and supplementary files (Rummagene). Names were converted to human gene symbols, whatever the organism studied; row order is not kept.

Column: jtd-13-09-5517.nxml--Y_NC
Caption: The identified DEGs encoding RNA-binding proteins are shown in **Tables 1-5**  Statistics of DEGs that encode RNA-binding proteinsPCDHGA9GSPT2INTS6SNRNP48FMR1MKI67ZCCHC7CELF6RNPC3DNTTIP2CLK1ZFP36TOP1PPP1R10HSPA1BPNISRHSP90AA1EIF5HSPA1A
Genes (19): RNPC3 ZFP36 MKI67 FMR1 HSPA1A HSP90AA1 TOP1 CELF6 HSPA1B PCDHGA9 EIF5 PPP1R10 ZCCHC7 CLK1 INTS6 SNRNP48 GSPT2 PNISR DNTTIP2
